Source: Rummagene, which extracts columns of genes from supplementary tables. Genes are given as human symbols even where the study used another organism, and not in the table's order.

Genes (110): ACADS, ADAM10, ANXA2, ARF1, ASAP2, ATP5PO, ATP6V1C1, AVPI1, BCAS4, BCL10, CALR, CCND2, CCNI, CDK2AP2, COPS3, CS, CSTB, DDX6, DNAJB1, DUSP1, EGFR, EIF1, EIF4H, ELAC1, EMP1, ERBB3, ETV3, FABP5, FARSA, FOXP1, FTL, GAPDH, GLMP, GPX4, GRB2, GRINA, HES1, HSPA8, HSPB1, ID3, ITSN2, KLF7, KRT14, KRT8, MAP1B, MED8, MRPL18, MRPL52, MT-ATP6, MTHFD1, NDUFB3, NME2, OTUB1, PSMD7, PTGES, PTGES3, PYCR1, RAB5A, RALBP1, RBP4, RHOB, RPL11, RPL18, RPL22, RPL23, RPL24, RPL26, RPL27, RPL34, RPL38, RPL4, RPS13, RPS15A, RPS18, RPS20, RPS28, RPS3, RPS3A, RRAGC, S100A10, S100A11, S100A4, S100A6, SELENOS, SFT2D2, SKP1, SLC25A5, SMARCA5, SQSTM1, SSR4, STOM, TBCB, TCERG1, TFG, TGIF2-RAB5IF, THOC2, TIMM8B, TM4SF1, TMEM65, TSC22D1, TXNIP, UBAP2L, VEZF1, WASL, XBP1, XTBD1, YWHAH, ZDHHC18, ZFP36L1, ZNRD2
Column: mmc3.docx-0-PCV2b_infected_cells

Genes (29): AMOTL2, CCN1, CCND2, CD44, DDX6, DNAJA2, DNAJB1, DUSP1, EGR1, EIF4A1, FOXP1, HES1, HSPH1, INSR, KIF5B, MKNK2, NFKBIA, PDZD11, PYCR1, RAI14, RHOB, SAMD12, SLC10A7, SNRNP27, SORBS2, SSR4, TCERG1, TNFAIP3, UBAP2L
Column: mmc3.docx-1-PRRSV_infected_cells

Genes (70): ARF1, AVPI1, BCAS4, CDC37, CDK2AP2, COPS3, CSTB, DDRGK1, DDX6, DNAJB1, DPF2, DUSP1, EGFR, EIF1, ELAC1, FTL, GAPDH, GLMP, HES1, HSPA8, HSPB1, ID3, ITSN2, KRT14, KRT8, LGALS3, MED8, MRPL18, NDUFB3, NME2, OTUB1, PPP2R1A, PTGES, PYCR1, RALBP1, RBP4, RHOB, RPL18, RPL22, RPL23, RPL24, RPL27, RPL38, RPLP2, RPS15A, RPS28, RPS3, RPS3A, S100A10, S100A11, S100A4, S100A5, S100A6, SBNO1, SELENOS, SKP1, SLC25A5, SLC67A1, SMARCA5, SQSTM1, SSR4, TBCB, TCERG1, THOC2, TM4SF1, TSC22D1, UBAP2L, XTBD1, YWHAH, ZDHHC18
Column: mmc3.docx-2-PCV2b_PRRSV_infected_cells

Paper: PMC10711501
